Paper: PMC10523449
Gene lists read by software from the paper's tables and supplementary files (Rummagene). Names were converted to human gene symbols, whatever the organism studied; row order is not kept.

Column: pnas.2307899120.sd04.xlsx-MS_data_after_infection-Unnamed_1
Caption: Dataset S04 (XLSX)  Click here for additional data file
Genes (2255): AAAS, AARS1, AARS2, AASS, AATF, ABCB10, ABCB7, ABCB8, ABCD3, ABCE1, ABCF1, ABCF2, ABCF3, ABHD16A, ABI1, ABI2, ABL1, ABLIM1, ABR, ACAD10, ACAD9, ACADVL, ACAP2, ACAT1, ACBD3, ACBD5, ACIN1, ACLY, ACO1, ACO2, ACOT9, ACP2, ACP3, ACSF2, ACSF3, ACSL4, ACSS2, ACTB, ACTG2, ACTN1, ACTN2, ACTN4, ACTR2, ACTR3, ACTR5, ADAM10, ADAM15, ADAR, ADARB1, ADD1, ADD3, ADGRG6, ADSL, AFAP1, AFAP1L1, AFG2A, AFG2B, AFG3L2, AGAP1, AGAP3, AGFG1, AGL, AGO1, AGO2, AGO3, AHCY, AHCYL1, AHNAK, AHR, AIFM1, AJUBA, AKAP17A, AKAP8, AKAP8L, AKR1B1, AKT1, AKT2, AKT3, ALAD, ALCAM, ALDH16A1, ALDH18A1, ALDH1A3, ALDH1B1, ALDH1L2, ALDH2, ALDH3A2, ALDH4A1, ALDH6A1, ALDH7A1, ALDH9A1, ALDOA, ALG1, ALKBH5, AMPD2, ANAPC4, ANAPC5, ANAPC7, ANGEL1, ANGEL2, ANKFY1, ANKLE2, ANKRD44, ANKZF1, ANLN, ANXA1, ANXA11, ANXA2, ANXA5, ANXA6, ANXA7, AP1B1, AP1G1, AP1G2, AP2A1, AP2A2, AP2B1, AP2M1, AP3B1, AP4E1, AP5Z1, APBB1, APEH, APEX2, API5, APOBEC3B, APOD, APP, APPBP2, APPL1, APRT, ARAF, ARCN1, ARFGAP2, ARFGAP3, ARG1, ARHGAP11A, ARHGAP12, ARHGAP17, ARHGAP18, ARHGAP19, ARHGAP21, ARHGAP29, ARHGDIA, ARHGEF1, ARHGEF16, ARHGEF2, ARHGEF7, ARIH1, ARIH2, ARL6IP1, ARL6IP5, ARMC9, ARMCX5, ARNT, ARPC1B, ARPC2, ARPC3, ARPC4, ARRB1, ARSA, ARVCF, ASCC2, ASL, ASNS, ASPH, ASPSCR1, ATAD3A, ATAD3B, ATF2, ATF7, ATG13, ATG16L1, ATIC, ATL2, ATL3, ATP13A1, ATP1A1, ATP1B1, ATP2A2, ATP2C1, ATP5MF, ATP6AP1, ATXN2, ATXN2L, AXL, AZGP1, B3GNT2, B4GALNT1, B4GALT1, B4GAT1, BAIAP2, BAIAP2L1, BANP, BAP1, BARD1, BASP1, BCAM, BCAR1, BCAR3, BCL2L13, BCL3, BCLAF1, BEND3, BIN1, BIRC2, BLMH, BLVRA, BOP1, BRAT1, BRD7, BSG, BTBD10, BTBD9, BTN2A1, BUB1B, BUD13, CACNB3, CALCOCO1, CALCOCO2, CALD1, CALR, CAMK2G, CAMK4, CAMKK2, CAMSAP3, CAND1, CAND2, CANX, CAP1, CAP2, CAPN1, CAPN2, CAPN7, CAPRIN1, CAPZA1, CAPZA2, CAPZB, CARM1, CARS1, CARS2, CASC3, CASK, CASP14, CASP8, CAST, CAT, CAV1, CAVIN1, CAVIN2, CBLL1, CBR1, CCAR1, CCAR2, CCDC102A, CCDC47, CCDC6, CCDC86, CCDC9B, CCHCR1, CCN1, CCNB1, CCNT1, CCT2, CCT3, CCT4, CCT5, CCT6A, CCT6B, CCT7, CCT8, CCZ1B, CD109, CD14, CD1C, CD2AP, CD44, CD47, CD70, CD9, CDC14A, CDC20, CDC23, CDC27, CDC42BPA, CDC45, CDC50A, CDC5L, CDC7, CDC73, CDCP1, CDH13, CDK11A, CDK16, CDK17, CDK5RAP1, CDK5RAP3, CDK8, CDK9, CDKAL1, CDKN2AIP, CDSN, CELF1, CELF2, CEP170, CEP55, CEP78, CEP89, CEPT1, CFL1, CGAS, CHD1L, CHEK1, CHEK2, CHERP, CHPF2, CHSY1, CHUK, CIP2A, CIT, CKAP2, CKAP4, CKAP5, CLASP1, CLASP2, CLCC1, CLCN6, CLIC1, CLIC4, CLINT1, CLIP2, CLK1, CLK2, CLK3, CLK4, CLPB, CLPTM1, CLPTM1L, CLPX, CLTC, CLUH, CMIP, CMTR1, CNDP2, CNIH4, CNN2, CNNM3, CNNM4, CNOT10, CNOT12, CNOT2, CNOT3, CNOT6, CNOT6L, COASY, COG4, COG5, COG7, COG8, COL6A1, COPA, COPB1, COPB2, COPG1, COPG2, COPS5, COQ8A, COQ8B, CORO1A, CORO1B, CORO1C, CORO2A, CORO2B, CORO6, CORO7, CPEB2, CPNE1, CPNE2, CPNE3, CPNE7, CPNE8, CPSF2, CPSF3, CPSF6, CPSF7, CPT1A, CRAT, CRNKL1, CRTC2, CS, CSDE1, CSE1L, CSRP1, CSTA, CSTF2, CSTF3, CTNNA1, CTNNAL1, CTNNB1, CTNNBL1, CTNND1, CTNND2, CTPS1, CTPS2, CTSD, CTTN, CTTNBP2NL, CTU2, CUL1, CUL2, CUL3, CUL4A, CUL4B, CUL5, CWC25, CWF19L1, CYB5R4, CYCS, CYFIP1, CYP1B1, CYP51A1, DAGLB, DALRD3, DAPK1, DAPK3, DARS1, DARS2, DAZAP1, DBN1, DBNL, DCAF10, DCAF11, DCD, DCP1A, DCTN4, DDB1, DDHD2, DDOST, DDX1, DDX17, DDX18, DDX19A, DDX19B, DDX20, DDX21, DDX23, DDX27, DDX28, DDX31, DDX39A, DDX3X, DDX41, DDX42, DDX46, DDX49, DDX5, DDX50, DDX51, DDX52, DDX54, DDX55, DDX56, DDX6, DEPDC1B, DERL1, DERPC, DGCR8, DGKA, DGKE, DHCR24, DHCR7, DHX15, DHX16, DHX29, DHX30, DHX36, DHX37, DHX40, DHX57, DHX8, DHX9, DIAPH2, DIDO1, DIP2A, DIS3L2, DIXDC1, DKC1, DLAT, DLD, DLG3, DLGAP5, DLST, DMAP1, DNAAF5, DNAH1, DNAH12, DNAJA1, DNAJC1, DNAJC10, DNAJC11, DNAJC2, DNAJC3, DNAJC7, DNM1, DNM1L, DNM2, DNPEP, DOCK7, DPH2, DPP3, DPP7, DPP9, DPY19L1, DPYSL2, DRC11, DRG1, DSC1, DSC2, DSC3, DSG1, DSG2, DSP, DST, DSTN, DTNB, DUS1L, DUS2, DVL1, DVL2, DVL3, DYM, DYNC1H1, DYNC1I2, DYNC1LI1, DYNC1LI2, DYNC2I2, DYNLL2, DYRK1A, DZANK1, E2F4, EARS2, ECPAS, ECT2, EDC3, EED, EEF1A1, EEF1A2, EEF1G, EEF2, EEF2K, EEPD1, EFHD2, EFR3A, EFTUD2, EGFR, EHD1, EHD2, EHD4, EHHADH, EIF2A, EIF2AK2, EIF2B1, EIF2B3, EIF2B4, EIF2B5, EIF2S1, EIF2S3, EIF3A, EIF3B, EIF3CL, EIF3D, EIF3F, EIF3L, EIF3M, EIF4A1, EIF4A3, EIF4B, EIF4ENIF1, EIF4G1, EIF4G2, EIF5, EIF5B, EIF6, ELAC2, ELAVL1, ELF1, ELF2, ELK1, ELMO2, ELP1, ELP2, ELP3, EMC1, EML2, EML3, EML4, ENAH, ENG, ENO1, EOGT, EPB41, EPB41L1, EPB41L5, EPC2, EPHA2, EPN2, EPRS1, EPS15, EPS15L1, EPS8L2, ERAP1, ERBIN, ERC1, ERCC2, ERCC3, ERICH5, ERO1A, ESAM, ESS2, ESYT1, ESYT2, ETF1, ETFDH, ETV6, EWSR1, EXD2, EXO1, EXOC1, EXOC2, EXOC3, EXOC4, EXOC6, EXOC6B, EXOC8, EXOSC10, EXOSC9, EXT1, EZR, FAF2, FAM111A, FAM111B, FAM114A1, FAM114A2, FAM120A, FAM120B, FAM91A1, FAR1, FARP1, FARSA, FARSB, FASN, FASTK, FASTKD1, FASTKD2, FASTKD3, FASTKD4, FBL, FBXL6, FBXO11, FBXO30, FBXO7, FBXW11, FBXW4, FDPS, FER, FGD4, FGGY, FHOD1, FIG4, FIP1L1, FIZ1, FKBP10, FKBP4, FKBP5, FKBP8, FKBP9, FKRP, FLAD1, FLII, FLNA, FLNB, FLOT1, FLOT2, FMR1, FNBP1, FNBP1L, FOXK1, FOXK2, FOXRED1, FPGS, FRMD4A, FRMD8, FRYL, FSCN1, FSD1, FTO, FTSJ1, FTSJ3, FUBP1, FUBP3, FURIN, FUS, FUT4, FUT8, FXR1, FXR2, FYN, G3BP1, G3BP2, G6PD, GAA, GABPA, GALNS, GALNT2, GAN, GANAB, GAPDH, GAPDHS, GAPVD1, GARS1, GART, GAS2L1, GAS2L3, GATAD2A, GATAD2B, GATB, GBA1, GCN1, GDI1, GDI2, GEMIN4, GEMIN5, GFM1, GFM2, GFPT1, GFPT2, GGA2, GGCT, GHDC, GIT1, GIT2, GK, GLB1, GLE1, GLMN, GLS, GLUD1, GLYR1, GNAI2, GNAS, GNB2, GNL2, GNL3, GNL3L, GNS, GOLGA5, GOLT1B, GOPC, GORASP2, GPAA1, GPATCH4, GPBP1, GPC1, GPHN, GPI, GPKOW, GPRC5A, GPRC5C, GPS1, GRB7, GRIPAP1, GRK2, GRK5, GRSF1, GRWD1, GSDMA, GSDME, GSN, GSPT1, GSR, GSS, GTF2E1, GTF2F1, GTF2H1, GTF2I, GTF3C3, GTF3C4, GTF3C5, GTPBP1, GTPBP2, GTPBP4, GTSE1, GUSB, GXYLT1, GYG1, GYS1, GZF1, H1-0, H1-1, H1-3, H1-5, H2AC20, H2BC18, H2BC21, H3-3A, H4C1, HABP4, HACD3, HACL2, HADHA, HAL, HARS1, HAUS6, HBB, HBS1L, HCFC1, HDAC1, HDAC2, HDAC7, HECTD3, HELLS, HELZ2, HERC2, HEXA, HEXB, HGS, HIP1, HK1, HK2, HLTF, HM13, HMBOX1, HMGB1, HMGCS1, HMMR, HNRNPA0, HNRNPA1, HNRNPA2B1, HNRNPA3, HNRNPC, HNRNPD, HNRNPDL, HNRNPF, HNRNPH1, HNRNPH2, HNRNPK, HNRNPL, HNRNPLL, HNRNPM, HNRNPR, HNRNPU, HNRNPUL1, HNRNPUL2, HOOK1, HOOK3, HP1BP3, HPS6, HSD17B4, HSP90AA1, HSP90AB1, HSP90B1, HSPA13, HSPA14, HSPA1B, HSPA4, HSPA4L, HSPA5, HSPA8, HSPA9, HSPB1, HSPD1, HSPH1, HYOU1, IARS1, IARS2, ICAM1, IDE, IDH1, IFIT5, IFT38, IFT56, IFT81, IGF1R, IGF2BP1, IGF2BP2, IGF2BP3, IGHMBP2, IK, IKBKB, IL16, IL36G, ILF2, ILF3, ILK, IMMT, IMPDH1, IMPDH2, INCENP, INF2, INTS11, INTS12, INTS13, INTS14, IP6K1, IPO11, IPO4, IPO5, IPO7, IPO8, IPO9, IQGAP1, IRAK1, IRAK4, IRF2BPL, IRF3, IRGQ, ISYNA1, ITCH, ITGA3, ITGAV, ITGB1, ITGB3, ITGB5, ITPKA, ITPKB, ITPR3, ITPRID2, ITPRIP, JAKMIP2, JUP, KARS1, KAT2A, KAT7, KATNA1, KATNAL1, KBTBD2, KBTBD4, KCTD3, KDM1A, KDM1B, KEAP1, KHDRBS1, KHDRBS3, KHSRP, KIAA0930, KIAA1549L, KIAA2013, KIF23, KIF2A, KIF2C, KIF3B, KIF5B, KIFAP3, KIFC1, KIFC3, KIRREL1, KLC1, KLC3, KLF10, KLF16, KLF4, KLHDC4, KLHL11, KLHL12, KLHL13, KLHL21, KLHL26, KLHL4, KLHL5, KLHL7, KLHL8, KLHL9, KNOP1, KPNA1, KPNA2, KPNA3, KPNA4, KPNA5, KPNA6, KPNB1, KPRP, KRI1, KRT1, KRT18, KRT9, KTN1, LACTB, LAMA5, LAMP1, LAMP2, LAP3, LARP1, LARP4, LARP4B, LARS1, LARS2, LAS1L, LBR, LCN1, LDHA, LDHB, LEMD2, LENG8, LEO1, LETM1, LGALS3BP, LIG1, LIG3, LIG4, LIMA1, LIN9, LIPE, LMAN1, LMF2, LMNA, LMNB1, LMNB2, LMO7, LOC102724197, LONP1, LONP2, LOXL2, LPCAT1, LPCAT2, LPCAT3, LPIN3, LRCH1, LRCH3, LRCH4, LRIF1, LRIG3, LRP1, LRPPRC, LRRC1, LRRC40, LRRC47, LRRC49, LRRC8A, LRRC8C, LRRC8D, LRRC8E, LRRFIP1, LRRFIP2, LRSAM1, LRWD1, LSM14A, LSM14B, LSR, LSS, LTA4H, LTV1, LUC7L2, LUC7L3, LUZP1, LYN, LZTS2, LZTS3, M6PR, MAD1L1, MAGED1, MAGED2, MAGI1, MALT1, MAP1S, MAP3K20, MAP4, MAP4K3, MAPKAP1, MAPT, MARCKS, MARK1, MARK2, MARK3, MARK4, MARS1, MARS2, MASTL, MATR3, MAU2, MAVS, MBD4, MCAM, MCCC2, MCM2, MCM3, MCM4, MCM5, MCM6, MCM7, MCM8, MDH2, ME1, ME2, ME3, MEAK7, MED1, MED15, MED16, MED24, MED25, MEF2D, MELK, MELTF, MEPCE, MET, METAP2, METTL13, MEX3A, MEX3B, MEX3D, MFAP1, MFHAS1, MFN1, MFN2, MGST3, MIB2, MICAL2, MICAL3, MICALL1, MICALL2, MIDN, MIGA1, MIOS, MISP, MITF, MKLN1, MKRN1, MLH1, MLKL, MMP14, MMS19, MMUT, MOGS, MON1A, MON1B, MOV10, MPHOSPH10, MPHOSPH8, MPRIP, MRE11, MRPL16, MRPL38, MSH2, MSH6, MSN, MSTO1, MTA1, MTA2, MTA3, MTDH, MTHFD1, MTHFD1L, MTIF2, MTMR1, MTMR10, MTMR12, MTMR14, MTMR2, MTMR9, MTPAP, MTREX, MTRR, MUS81, MVP, MYADM, MYBBP1A, MYCBP2, MYH10, MYH11, MYH9, MYL12B, MYL6, MYO19, MYO1B, MYO1C, MYO1D, MYO6, MYOF, MYORG, N4BP3, NAA15, NAA16, NAA35, NAB2, NACC1, NAE1, NAMPT, NAP1L1, NAP1L4, NAPRT, NARS1, NASP, NAT10, NBN, NCAPG, NCAPH, NCAPH2, NCBP1, NCBP3, NCCRP1, NCEH1, NCKAP1, NCKIPSD, NCLN, NCOA5, NCSTN, NDUFS1, NECTIN1, NECTIN2, NEDD4, NEDD4L, NELFA, NELFB, NELFCD, NEXN, NF2, NFAT5, NFATC2IP, NFIA, NFIC, NFIL3, NFX1, NFYC, NHLRC2, NIBAN2, NID1, NIPSNAP3A, NISCH, NKRF, NLN, NMD3, NME1, NMT1, NMT2, NNT, NOC2L, NOC3L, NOC4L, NOL10, NOL11, NOL6, NOL9, NOM1, NOMO2, NONO, NOP14, NOP2, NOP53, NOP56, NOP58, NOP9, NOTCH2, NOVA2, NPEPL1, NPEPPS, NPLOC4, NPM1, NPTN, NQO1, NR1H3, NR2C2, NR3C1, NR4A1, NRBP1, NRDC, NSF, NSUN2, NSUN5, NT5C2, NT5DC2, NT5E, NUAK2, NUCB1, NUCLEOLIN, NUDCD1, NUDT5, NUFIP2, NUMB, NUP107, NUP133, NUP153, NUP155, NUP50, NUP54, NUP58, NUP62, NUP85, NUP88, NUP93, NUP98, NUSAP1, NXF1, OAS3, OAT, OBI1, OCLN, OCRL, OGA, OGDH, OGFOD1, OGFR, OGT, OPA1, OPHN1, ORC1, OSBP, OSBPL10, OSBPL2, OSBPL3, OSBPL8, OSBPL9, OTUD4, OXCT1, OXSR1, P3H1, P3H3, P4HA1, P4HA2, P4HB, PA2G4, PABPC1, PABPC4, PACC1, PACSIN2, PACSIN3, PADI2, PAFAH1B2, PAICS, PAIP1, PAK1, PAK2, PAK4, PALLD, PALM, PALM2AKAP2, PALS1, PAN3, PANK4, PAPOLA, PAPOLG, PAPSS2, PARD3, PARG, PARP1, PARP12, PARP2, PARP9, PATL1, PATZ1, PBXIP1, PCBP1, PCBP2, PCCB, PCDH12, PCNA, PCYOX1, PCYOX1L, PDCD4, PDCD6IP, PDCD7, PDE12, PDE7A, PDE8A, PDIA3, PDIA4, PDIA5, PDIA6, PDLIM2, PDLIM5, PDLIM7, PDP1, PDPK1, PDPR, PDXDC1, PEG10, PEPD, PES1, PEX14, PFAS, PFKFB2, PFKFB3, PFKL, PFKM, PFKP, PFN1, PGAM1, PGAM5, PGD, PGGHG, PGK1, PGM1, PGM2L1, PGM3, PHACTR4, PHB1, PHB2, PHC3, PHF19, PHF21A, PHF6, PHF8, PHGDH, PI4KB, PICALM, PIGQ, PIGS, PIGT, PIK3C3, PIK3R2, PIK3R3, PIP, PITRM1, PKM, PKN2, PKN3, PKP1, PKP2, PKP3, PKP4, PLAA, PLBD2, PLCB4, PLCD1, PLCD3, PLD2, PLD3, PLEC, PLEKHH3, PLK1, PLOD1, PLOD2, PLOD3, PLPP2, PLRG1, PLS1, PLS3, PML, PMPCA, PMS2, PNKP, PNN, PNPLA2, PNPLA6, PNPLA8, PNPT1, POF1B, POGLUT3, POGZ, POLD1, POLD3, POLDIP3, POLR2B, POLR3C, POLR3E, POMGNT2, POU2F1, PPA1, PPAN, PPAT, PPFIBP1, PPHLN1, PPIA, PPIB, PPIL2, PPIL4, PPM1B, PPM1F, PPM1G, PPP1CA, PPP1R18, PPP1R21, PPP3CA, PPP3CB, PPP3CC, PPP4R1, PPP4R2, PPP5C, PPP6R1, PPP6R2, PRC1, PRCC, PRCP, PRDX1, PRDX2, PREP, PRIM2, PRKAA1, PRKCA, PRKCE, PRKD1, PRKD2, PRKDC, PRMT1, PRMT3, PRMT5, PRORP, PRP4K, PRPF19, PRPF3, PRPF31, PRPF38B, PRPF4, PRPF40A, PRPF6, PRRC1, PRRC2B, PRRC2C, PRSS3, PSAP, PSD3, PSIP1, PSMA1, PSMA6, PSMA7, PSMB1, PSMC1, PSMC2, PSMC3, PSMD1, PSMD2, PSMD3, PSMD5, PSPC1, PTBP1, PTBP2, PTBP3, PTCD1, PTDSS1, PTK2, PTPN11, PTPN12, PTPN14, PTPN3, PTPN9, PTPRF, PUF60, PUM1, PUM2, PUS10, PUS3, PUS7, PVR, PWP1, PXDN, PXN, PYGB, PYGL, QARS1, QRICH1, QRSL1, QSOX1, QSOX2, QTRT2, R3HDM1, R3HDM2, RAB10, RAB11FIP1, RAB11FIP5, RABGAP1L, RABGGTA, RACGAP1, RACK1, RAD17, RAD21, RAD23B, RAF1, RAI14, RALBP1, RALY, RAN, RANBP3, RANBP9, RANGAP1, RAP1GDS1, RARS1, RARS2, RASA3, RASAL2, RAVER1, RBBP5, RBBP7, RBCK1, RBFOX2, RBM10, RBM12, RBM14, RBM15, RBM15B, RBM25, RBM26, RBM27, RBM28, RBM33, RBM39, RBM42, RBM45, RBM6, RBMS1, RBMX, RBPJ, RCC2, RCOR1, RCOR3, RDX, RECQL, RECQL5, RELA, REPIN1, RETREG3, RETSAT, RFX1, RGL2, RGL3, RHOT2, RHPN2, RIC8A, RIC8B, RIN1, RINT1, RIOK1, RIOX2, RIPK2, RIPK4, RMDN3, RNASE7, RNF214, RNF25, RNGTT, RNH1, RNMT, RNPC3, RO60, ROCK2, RPA1, RPAP1, RPAP3, RPL10, RPL11, RPL12, RPL13, RPL15, RPL18, RPL19, RPL21, RPL22, RPL23, RPL23A, RPL24, RPL26, RPL27, RPL27A, RPL29, RPL3, RPL31, RPL32, RPL34, RPL35, RPL37A, RPL38, RPL4, RPL5, RPL6, RPL7, RPL7A, RPLP0, RPN1, RPN2, RPRD2, RPS10, RPS11, RPS13, RPS15, RPS15A, RPS16, RPS18, RPS19, RPS2, RPS20, RPS23, RPS25, RPS27L, RPS3, RPS3A, RPS4X, RPS5, RPS6, RPS6KA1, RPS6KA3, RPS6KA4, RPS6KA5, RPS7, RPS8, RPS9, RPSA, RRBP1, RRM1, RRM2, RRP1B, RRP8, RRP9, RSBN1, RSBN1L, RSL1D1, RSPRY1, RTCB, RTF1, RTN4, RTN4RL2, RTRAF, RUVBL1, RUVBL2, RXRA, RXRB, S100A6, S100A7, S100A8, S100A9, SAAL1, SACK1B, SACK1H, SACM1L, SAFB, SAMD4A, SAMD4B, SAMHD1, SAMM50, SARS1, SARS2, SART1, SART3, SATB2, SBDS, SBSN, SCARB2, SCEL, SCML2, SCP2, SCRIB, SCYL1, SCYL2, SDHA, SEC11A, SEC14L1, SEC23A, SEC23B, SEC23IP, SEC24C, SEC31A, SEC63, SECISBP2, SEL1L, SELENOO, SEMA3A, SEMA3C, SEMA4B, SEPSECS, SEPTIN10, SEPTIN11, SEPTIN7, SEPTIN8, SEPTIN9, SERBP1, SERPINA12, SERPINB12, SERPINB3, SERPINB4, SESN2, SETD3, SETMAR, SF1, SF3A1, SF3A2, SF3A3, SF3B1, SF3B2, SF3B3, SFN, SFPQ, SGPL1, SGSH, SH3BP1, SH3BP4, SHB, SHC1, SHCBP1, SHMT1, SHMT2, SHOC2, SHPK, SHTN1, SIL1, SIPA1, SIPA1L1, SIPA1L3, SLAIN2, SLC16A3, SLC1A5, SLC25A11, SLC25A12, SLC25A3, SLC25A5, SLC25A6, SLC27A4, SLC29A1, SLC2A1, SLC2A3, SLC30A7, SLC37A3, SLC38A2, SLC3A2, SLC75A1, SLC7A1, SLC7A5, SLC7A6, SLC9A1, SLCO4A1, SLFN11, SLMAP, SMAD2, SMAD5, SMARCA1, SMARCA4, SMARCA5, SMARCAL1, SMARCD1, SMARCD2, SMARCD3, SMARCE1, SMC2, SMG9, SMPD4, SMPDL3B, SMR3B, SMTN, SMU1, SMURF1, SMURF2, SND1, SNRNP70, SNRPB, SNTB2, SNW1, SNX1, SNX17, SNX2, SNX27, SNX4, SNX5, SNX7, SNX8, SNX9, SOAT1, SORBS1, SORT1, SOWAHC, SP100, SPAST, SPATA20, SPATS2, SPATS2L, SPECC1, SPECC1L, SPIRE1, SPTAN1, SPTBN1, SPTLC2, SPTY2D1, SQSTM1, SRBD1, SRC, SREK1, SRFBP1, SRGAP1, SRGAP2, SRM, SRP54, SRPK1, SRPK2, SRPRA, SRRM1, SRRM2, SRRT, SRSF11, SRSF3, SRSF6, SRSF7, SSH1, SSH3, SSRP1, ST7L, STAG2, STAM, STAM2, STAMBP, STAT1, STAT3, STAT5B, STAT6, STAU1, STAU2, STIM1, STIM2, STIP1, STK24, STK3, STK38, STK38L, STK39, STK4, STOM, STRBP, STRIP1, STRN, STRN3, STRN4, STT3A, STT3B, STXBP1, STXBP2, STXBP3, SUFU, SUGP1, SUGP2, SUMO1, SUN2, SUOX, SUPT7L, SUPV3L1, SUZ12, SV2A, SVIL, SYDE1, SYMPK, SYNCRIP, SYNE2, SYNPO, SYPL1, TAB1, TADA2B, TAF15, TAF1C, TAF5, TAF5L, TAF6, TAF6L, TAGLN2, TARS1, TARS2, TARS3, TASOR, TAX1BP1, TBC1D24, TBC1D5, TBCD, TBCE, TBK1, TBL1XR1, TBL3, TCAF1, TCAIM, TCF12, TCF25, TCP1, TCP11L1, TDRD3, TDRKH, TEAD4, TELO2, TENT2, TERF2, TERF2IP, TEX10, TFCP2, TFE3, TFG, TFIP11, TFRC, TGFB1I1, TGM1, TGM2, TGM3, TGOLN2, THAP12, THEMIS2, THOC1, THOC2, THOC5, THOP1, THRAP3, THUMPD3, TJP1, TJP2, TKFC, TKT, TLK1, TLN1, TM9SF2, TM9SF4, TMCO1, TMEM209, TMEM214, TMOD3, TMPO, TMTC3, TMX3, TNFAIP3, TNIK, TNPO1, TNPO3, TNRC6A, TNS3, TOE1, TOM1, TOM1L1, TOM1L2, TOP1, TOP1MT, TOP2A, TOP3A, TOP3B, TOR1AIP1, TOR1AIP2, TOX4, TPBG, TPI1, TPM3, TPP1, TPRN, TPT1, TPX2, TRA2A, TRAF2, TRAF3, TRAF6, TRAP1, TRAPPC12, TRIM21, TRIM25, TRIM26, TRIM27, TRIM28, TRIM3, TRIM32, TRIM35, TRIM36, TRIM4, TRIM41, TRIM47, TRIM56, TRIM65, TRIM68, TRIM7, TRIM9, TRIO, TRIOBP, TRIP12, TRIP13, TRIP4, TRIP6, TRIT1, TRMT1L, TRMT6, TRMT61B, TRPV2, TSEN54, TSLIG3A, TSPYL1, TSR1, TTC27, TTC7A, TTC7B, TTC8, TTI2, TTK, TTYH3, TUBA1B, TUBA1C, TUBB, TUBB2A, TUBB3, TUBB4B, TUBB6, TUBGCP2, TUBGCP3, TUFM, TULP3, TWNK, TXN, TXNDC15, TXNDC5, TXNRD1, TXNRD2, TYMP, U2AF2, U2SURP, UAP1, UAP1L1, UBA1, UBA2, UBA52, UBA6, UBAP1, UBAP2, UBAP2L, UBASH3B, UBE3A, UBE3C, UBP1, UBQLN1, UBTF, UBXN4, UBXN6, UBXN7, UCKL1, UFL1, UGDH, UGP2, UGT8, UHRF1, UHRF2, UMPS, UNC45A, UNK, UPF1, UPF2, UPF3B, UQCRC1, UQCRC2, URGCP, USO1, USP10, USP11, USP14, USP27X, USP39, USP5, USP6NL, USP7, USP8, USP9X, UTP14A, UTP15, UTP18, UTP25, UTP6, UTY, UVRAG, VAC14, VANGL1, VARS1, VAT1, VAV2, VCL, VCP, VDAC2, VEZF1, VIM, VIPAS39, VPS13A, VPS16, VPS33A, VPS35, VPS45, VPS4A, VPS4B, VPS50, VPS51, VPS52, VPS53, VRK2, VRK3, WARS1, WASHC2C, WASHC5, WASL, WBP11, WDR1, WDR13, WDR24, WDR26, WDR36, WDR37, WDR48, WDR6, WDR70, WDR75, WDR76, WDR91, WFS1, WIPF2, WRN, WRNIP1, WTAP, WWP2, XAB2, XIAP, XPNPEP3, XPO1, XPO4, XPO5, XPO7, XPOT, XPR1, XRCC1, XRCC5, XRCC6, XRN2, XYLB, YAP1, YARS1, YBX1, YBX3, YES1, YME1L1, YTHDC1, YTHDF1, YTHDF2, YTHDF3, YWHAG, YWHAH, YWHAZ, YY1, YY1AP1, ZBTB2, ZBTB35, ZC3H14, ZC3H15, ZC3HAV1, ZCCHC3, ZCCHC4, ZCCHC8, ZDHHC5, ZFP36L2, ZFP91, ZFR, ZGPAT, ZIC2, ZMPSTE24, ZNF16, ZNF185, ZNF207, ZNF219, ZNF277, ZNF280C, ZNF320, ZNF326, ZNF395, ZNF468, ZNF512, ZNF622, ZNF800, ZPR1, ZSCAN21, ZW10, ZYX

Column: pnas.2307899120.sd03.xlsx-MS_data_before_infection-Unnamed_1
Caption: Dataset S03 (XLSX)  Click here for additional data file
Genes (255): A2ML1, ACTB, AK2, ALYREF, ANP32E, ANXA2, ANXA3, ANXA5, APOE, APOL4, APOLD1, ARHGDIA, ARHGDIB, ARPC2, ATP5F1B, ATP5PB, ATP5PD, ATP5PO, BCAP29, BEND3, BRD2, BRSK2, CAPNS1, CAPZA2, CATSPERG, CAV1, CCDC138, CD9, CDC42, CDK5, CEP152, CFAP20, CHCHD3, CHMP4B, CHP1, CMPK1, COPE, COPS8, CSNK2B, CSTL1, CTSD, CXCL14, CYB5R3, CYC1, DCD, DECR1, DERL1, DGKI, DNAH5, DPM1, DSG1, DSP, DUT, ECHS1, EEF1B2, EFHD2, EIF1AD, EIF2B1, EIF3K, EIF4E, EIF4H, EIF6, ELAVL1, EMG1, ETFA, EXOSC2, EXOSC4, EXOSC6, EXOSC7, FHAD1, FLG2, GCLM, GGCT, GLO1, GNB2, GSTK1, GSTP1, H2BC15, H4C11, HACD3, HNRNPA1, HNRNPH3, HSD17B10, HSD17B11, HSPB1, HSPE1-MOB4, IDI1, IGLL5, ISOC1, ITPR2, JPT2, KCTD14, KRT1, KRT10, KRT14, KRT16, KRT17, KRT2, KRT33A, KRT5, KRT7, KRT8, KRT9, L1CAM, LOC102724594, LRRC59, LTN1, LYPLA1, MDH2, MLKL, MOB1B, MRPL11, MRPS23, MRTO4, MTCH2, MTRF1L, NACA, NAP1L2, NAPA, NEK4, NQO1, NTMT1, NTPCR, NUDT21, NUDT5, OR5F1, PAFAH1B2, PAFAH1B3, PARK7, PCNA, PDAP1, PEBP1, PFN1, PGAM1, PGAM5, PGRMC2, PHB1, PHB2, PIP, PKM, PLEC, POGZ, PPIB, PPP4R4, PPP6C, PRDX6, PRKG2, PSMA1, PSMA2, PSMA4, PSMA7, PSMB3, PSMB5, PSMB6, PSMB8, PSMD8, PSME1, PSME2, PTGES3, PYCR2, RAB11B, RAB14, RAB2B, RAB34, RAB5C, RAB7A, RAC1, RALA, RAN, RASSF4, RDH11, RMND5B, RPL10, RPL10A, RPL11, RPL13, RPL15, RPL18, RPL18A, RPL19, RPL21, RPL23A, RPL24, RPL27A, RPL30, RPL38, RPL7, RPL7A, RPL8, RPL9, RPS11, RPS13, RPS14, RPS16, RPS2, RPS25, RPS26, RPS27A, RPS3, RPS3A, RPS4X, RPS5, RPS6, RPS7, RPS8, RPS9, RRAS2, S100A11, S100A6, S100A7, S100A8, SEC22B, SERPINA12, SERPINB12, SFN, SFXN1, SLC25A1, SLC25A11, SLC25A22, SLC25A3, SLC25A5, SNRPB, SOD2, SPCS2, SPCS3, SRM, SRPRB, SRSF1, SRSF3, SRSF9, STOM, SUCLG1, SUPT6H, SYPL1, TCEANC2, TIAM2, TLR5, TMEM33, TMX1, TPI1, TPM1, TPM3, TRA2A, TSC2, TSN, UPP1, URB1, VAPB, VBP1, VDAC2, VDAC3, YKT6, YWHAQ, ZNF428, ZNF605

Column: pnas.2307899120.sd03.xlsx-MS_data_after_infection-Unnamed_1
Caption: Dataset S03 (XLSX)  Click here for additional data file
Genes (394): A1BG, A2M, AAAS, AARS1, ABCD3, ABI1, ACADVL, ACLY, ACO1, ACO2, ACSF3, ACTB, ACTN1, AGO3, AHCY, AHNAK, ALB, ALCAM, ALDH1A3, ALDOA, ANK1, ANXA2, AP1B1, AP2A1, AP2A2, APEH, API5, APOA5, APOH, ARCN1, ARFGAP2, ARHGEF1, ARHGEF17, ARIH1, ARIH2, ASCC2, ASNS, ATAD3A, ATL3, ATP1A1, ATP2A2, ATP5F1A, ATP5F1B, BAIAP2L1, BASP1, BICD2, BOP1, BRSK1, C6orf89, CANX, CAPN1, CAPRIN1, CARM1, CASK, CBL, CCT2, CCT6A, CD44, CDK11B, CELF3, CELSR3, CLCC1, CLPB, CLPTM1L, CLTC, CMTR1, COL4A4, COMP, COPB1, COPB2, COPG1, CORO1B, CORO1C, CPNE1, CPNE3, CPSF2, CPT1A, CSDE1, CSF2RB, CSTA, CTNND1, CTTN, CUL1, CUL4A, CYBA, DBN1, DCD, DDX1, DDX19B, DDX21, DDX27, DDX3X, DDX5, DDX54, DDX56, DKC1, DLD, DNAH3, DNAJC3, DNAJC7, DNM2, DPP4, DTX3L, DYNC1LI1, EHD1, EIF2A, EIF2AK2, EIF2B4, EIF3B, EIF3L, EIF4G2, ELAC2, ELP2, ENO1, EPHA2, EPS8L2, ERAP1, ERO1A, ESYT2, EWSR1, EXOC2, EXOC3, EXOC4, EXOSC10, FARSA, FASTKD2, FKBP4, FLG2, FLNB, FOXK1, FTO, FUS, FXR1, FXR2, G3BP2, GART, GC, GDI1, GFAP, GPI, GPKOW, GPS1, GPX5, GSTT1, GTF3C3, H2AC11, H2BC15, H4C8, HDAC2, HDGFL2, HECTD3, HGS, HMCN1, HMGCS1, HNRNPK, HNRNPM, HNRNPR, HNRNPUL2, HRNR, HSD17B4, HSP90AB1, HSPA14, HSPA1A, HSPA5, HSPD1, IDH3A, IFIT1, IFIT3, IFIT5, IGF2BP2, ILF3, IPO11, IRF7, ISG15, ITGB1, ITIH2, JUP, KEL, KHDRBS1, KHSRP, KIF23, KIF2A, KPNA2, KPNA3, KRT10, KRT14, KRT16, KRT17, KRT2, KRT5, KRT7, KRT8, KRT84, KRT9, LAMP1, LARP4, LARP4B, LAS1L, LBR, LHX1, LIPC, LONP1, LPCAT1, LUC7L3, LYZ, MCM5, MCM6, MCM7, ME2, METAP2, MISP, MMS19, MOAP1, MOGS, MSH2, MTHFD1, MTHFD1L, MVP, MYH9, MYO10, MYO1C, NAA15, NAE1, NAMPT, NAP1L1, NARS1, NEDD4L, NFKB2, NIBAN2, NKRF, NMT1, NOC3L, NOC4L, NONO, NOP2, NR6A1, NSUN2, NUCLEOLIN, NUDCD1, NUP107, NUP54, NUP93, NUP98, OCRL, OGDH, OGFR, OSBP, OSBPL3, OXSR1, P3H1, P4HA1, P4HA2, P4HB, PABPC1, PACSIN2, PAIP1, PAK2, PARG, PATJ, PATL1, PCYOX1, PDCD6IP, PDIA3, PDIA4, PEPD, PFKFB3, PFKP, PGM1, PHGDH, PKM, PKP2, PLEC, PLG, PLRG1, PML, POLR3C, PPAT, PPP1R13L, PPP5C, PRORP, PRPF19, PRPF6, PSMA1, PSMD1, PSPC1, PTBP1, PTPN12, PUF60, PYGB, PYGL, QSOX2, RAB40C, RALA, RALGAPB, RANBP9, RANGAP1, RAP1GDS1, RARS1, RBMX, RCC2, RELN, RETREG3, RIC8A, RNPEPL1, RO60, RPL6, RPN1, RPS27A, RPS3A, RPSA, RRP8, RTCB, RUNX2, S100A7, S100A8, SAAL1, SACM1L, SANBR, SARS1, SART1, SBSN, SCN3A, SCN4A, SCYL1, SERBP1, SERPINC1, SERPINF2, SF3A1, SGPL1, SH2D3C, SLC16A3, SLC25A3, SLC25A31, SLC29A1, SLC3A2, SLC4A1AP, SLCO4A1, SMTN, SMU1, SND1, SNRNP70, SNW1, SRPK1, SSRP1, STAT1, STAT6, STAU1, SYPL1, TCP1, TERF2IP, TEX10, TFG, TFRC, TKFC, TMPO, TMX3, TNPO1, TNPO3, TOP1, TOR1AIP1, TPM3, TPX2, TRIM41, TRIM56, TRMT6, TSGA10IP, TSR1, TXNRD1, U2AF2, UBA1, UBTF, UGDH, UNC45A, USO1, USP10, USP8, UTY, VAV2, VPS35, VPS51, WARS1, WDR3, WDR36, XAB2, XPO1, XRCC5, YARS1, YBX3, YME1L1, YWHAZ, ZC3HAV1, ZNF185, ZNF207, ZYX

Column: pnas.2307899120.sd02.xlsx-MS_data_before_infection-Unnamed_1
Caption: Dataset S02 (XLSX)  Click here for additional data file
Genes (166): A1BG, A2M, ACTB, ACTN1, AFM, AHNAK, ALDH18A1, ANXA2, APCS, APOA1, APOA4, APOB, APOC3, ARHGDIA, ATP5F1A, ATP5F1B, C3, C4A, C5, CA1, CALM1, CALML5, CANX, CAPRIN1, CASP14, CASTOR1, CCT6A, CCT7, CCT8, CD44, COL1A1, CS, CSF2RB, CSTA, DCD, DDX1, DDX3X, DLST, DMBT1, DMKN, DNAH10, DSC1, DSG1, DSP, EEF1A1, EEF1B2, EIF2S3B, EIF3F, ENO1, EWSR1, FLNA, GANAB, GC, GGCT, GSN, H1-3, H2AC11, H4C8, HBA1, HBA2, HBB, HDAC9, HNRNPA2B1, HNRNPK, HNRNPR, HNRNPU, HP, HPX, HRNR, HSP90AB1, HSPA1A, HSPA4, HSPA8, HSPB1, HSPD1, HSPH1, IGH, IGL, ILF3, ITIH4, JCHAIN, KNG1, KPNA2, KRT1, KRT10, KRT14, KRT16, KRT2, KRT5, KRT7, KRT78, KRT8, KRT9, LCN1, LMNA, LRP1, LYZ, MDH2, MOV10, MT-CO2, MTHFD1, NONO, NPM1, NQO1, NUCLEOLIN, NUDT21, OLA1, ORM2, P4HB, PABPC1, PAFAH1B2, PATJ, PDCD6IP, PDIA4, PEBP1, PFKP, PFN1, PGK1, PHB1, PKM, PKP1, PRDX6, PRELP, RAB1A, RAB7A, RAN, RNH1, RPL11, RPL13, RPL14, RPL18, RPL19, RPL24, RPL7A, RPLP2, RPS11, RPS3, RPS4X, RPS5, RPS6, RPS8, RPS9, RPSA, RTN4, RTRAF, SERPINA1, SERPINA3, SERPINC1, SERPIND1, SERPING1, SLC25A5, SLC3A2, SRSF1, SRSF8, TCP1, TG, TPI1, TRDMT1, TRIM28, TTR, TUFM, UBA1, VAT1, VDAC2, YWHAQ, YWHAZ

Column: pnas.2307899120.sd02.xlsx-MS_data_after_infection-Unnamed_1
Caption: Dataset S02 (XLSX)  Click here for additional data file
Genes (401): AARS1, ACTB, ACTN4, ADCY5, AK2, AKAP8, ALG6, AP2A1, AP2B1, API5, APRT, ARCN1, ARF3, ARF4, ARHGAP36, ARHGAP9, ARHGDIA, ARL6IP4, ARPC4, ASNS, ATP2A2, ATP5F1A, ATP5F1B, ATP5PO, ATXN2, AUTS2, BASP1, BCAS2, BLVRB, BMP15, BRWD1, BSG, C5, C9, CACYBP, CALM2, CAPNS1, CAPZB, CAV1, CAV2, CBFB, CBX3, CCDC12, CCDC138, CCT2, CD44, CD59, CD9, CEP89, CFL1, CHCHD3, CHLSN, CKAP5, CLIP1, CLTC, COL16A1, COPB1, COPG1, COPS8, CPNE8, CSDE1, CSF2RB, CSNK1D, CSNK2B, CTNNA1, CTNND1, CUL4B, CYC1, DBN1, DCD, DDX19B, DDX21, DDX39B, DEK, DGKD, DHFR, DHX15, DNAH14, DNAJB4, DPM1, DST, DSTN, DTD1, DUSP3, DUT, DYNC1LI1, ECHS1, EEF1B2, EFEMP2, EHD1, EIF2S3, EIF3B, EIF4H, EIF5, EIF5A, EIF6, ENO1, EPS8L1, ERO1A, ERP29, ETFB, ETHE1, F2, F5, FAM135B, FAM47B, FBXW4, FKBP4, FLG2, FLNB, FTH1, FTL, G3BP2, GAPDH, GART, GCLM, GDI1, GLO1, GNL2, GNPNAT1, GNPTAB, GPI, GPRC5A, GPS1, GSS, GSTK1, GSTP1, H1-2, H1-5, H2BC15, H3-4, H4C8, HARS1, HDGFL2, HLA-C, HMGA1, HMGA2, HMGB1, HNRNPU, HRNR, HSD17B10, HSP90AB1, HSPA1A, HSPA4, HSPA8, HSPB1, HSPD1, HSPH1, ICAM1, IFT172, ILF3, IMPDH2, ITGB1, ITPA, KHSRP, KIAA0930, KIF23, KLRF1, KPNA6, KRAS, KRT1, KRT10, KRT14, KRT16, KRT17, KRT2, KRT5, KRT6B, KRT7, KRT8, KRT9, KTN1, LAP3, LAS1L, LAT2, LIF, LMNA, MAP4, MCM3, MCM4, ME2, MED23, METAP2, MOB1B, MRPS23, MT-CO2, MT-CYB, MTHFD1, MTHFD1L, MVP, MYH9, MYL12A, NAMPT, NAP1L1, NARS1, NAXE, NDUFV2, NHP2, NIBAN2, NME2, NOLC1, NONO, NOP16, NOP2, NOP58, NPEPPS, NPM1, NQO1, NSUN2, NTMT1, NUCLEOLIN, NUDT21, NUP93, P4HB, PAFAH1B2, PAFAH1B3, PALLD, PARK7, PATJ, PCBP2, PCMT1, PDCD6, PDCD6IP, PDIA3, PEBP1, PFDN6, PFKP, PGAM1, PGRMC1, PGRMC2, PHB1, PKM, PLP2, PMVK, PPIB, PPP1R13L, PPP4R4, PRDX3, PRDX6, PRODH2, PRPF19, PSMA2, PSMA7, PSMB3, PSMB5, PSMB6, PSMC6, PSMD1, PSMD12, PSMD9, PTBP1, PTGES3, PTPN1, PTTG1IP, PYGB, RAB11B, RAB18, RAB1B, RAB4A, RAB5C, RAB7A, RACK1, RALA, RAN, RANGAP1, RAP1B, RBBP4, RBM8A, RNF187, RO60, RPL10, RPL10A, RPL11, RPL13, RPL14, RPL15, RPL17-C18orf32, RPL18, RPL21, RPL23, RPL23A, RPL24, RPL27, RPL27A, RPL29, RPL3, RPL32, RPL35, RPL6, RPL7, RPL7A, RPL8, RPL9, RPLP0, RPS10, RPS11, RPS13, RPS14, RPS15, RPS16, RPS17, RPS18, RPS2, RPS23, RPS25, RPS26, RPS27A, RPS4X, RPS5, RPS6, RPS7, RPS8, RPS9, RRAS2, RRP1, RRP9, RTKN2, RUVBL2, SART1, SBSN, SCFD1, SCYL1, SDHB, SEC11A, SEC22B, SERPINC1, SETX, SFN, SFPQ, SKP1, SLC1A5, SLC25A3, SLC25A5, SLC3A2, SNRNP70, SNRPB, SOD1, SORBS2, SP100, SPR, SQSTM1, SRPRB, SRRM1, SRSF3, SRSF9, SSB, ST3GAL6, STAT1, STOM, SYNGR2, SYPL1, TBC1D15, TBC1D8, TCOF1, TCP1, TFAM, TFRC, THADA, THOC2, THOC7, TLN2, TLR5, TMED10, TMED7-TICAM2, TMEM33, TMPO, TMX1, TNPO1, TOMM22, TOP1, TPD52L2, TPI1, TPT1, TPX2, TRDMT1, TSN, TTC34, TUBA1C, TUBAL3, TUBB2A, TUBB3, TXNRD1, U2AF2, UBA1, UBTF, UNC45A, UTP20, VAPB, VBP1, VN1R5, VTN, WDR1, WRN, XPOT, YBX1, YWHAQ, YWHAZ, ZC3H11B, ZC3HAV1, ZNF207, ZNF415
